Paper: PMC13624666
Source: Rummagene, which extracts columns of genes from supplementary tables. Genes are given as human symbols even where the study used another organism, and not in the table's order.

Column: pnas.2605702123.sd02.xlsx-Sheet1-Unnamed_12
Genes (1469): ZNF800, BFSP1, ZNF703, WRAP53, NRF1, PEX1, TPTEP2-CSNK1E, SAMD12, WNK3, FGFR2, FBXW2, SEM1, NEU3, MTHFD2, TMEM245, SPIDR, RPS10, RAB2A, PLAA, INTS6, FARS2, TRMT1, CNKSR3, FOXC1, HYAL2, TSPAN14, RNLS, ANKRD13C, UST, B3GLCT, CDH12, DNAI3, ZNF138, PRXL2A, AOX1, UXS1, TEP1, RPL10A, RIC8B, NR5A1, TGFBR3, ADD1, TBC1D23, TMEM67, MANEA, MAP3K2, TTI2, FOXO3, SLC30A7, LCN12, NUDT2, BTN2A1, MYO3B, LRRC51, GSPT1, CWC27, MFSD1, AIP, CUL1, CCNC, TAF4B, MTO1, USF3, CGGBP1, NONO, GATAD2B, CITED2, TFAP4, NFIA, STPG1, UCHL3, GSTA4, RNF139, FSCN1, FAM161A, LHX8, OSBPL9, THADA, NDUFB6, CYP39A1, GOLGA1, TBC1D32, WASL, TBL1X, C8orf34, SORBS1, SLIT2, GPR19, CTH, ALG1, SENP7, TTC38, CHUK, DLX1, DLX2, DENND4C, RFXAP, CYP4V2, MED1, INSL5, RFT1, NSMCE2, RUNX1T1, TIAM2, LZTS2, UNC50, CCNL1, TAB2, EFCAB10, ACSS1, RSPH3, RCBTB2, CHD7, SLX4IP, TRIM2, NUP43, MAK, SETMAR, EFHC1, METTL2A, GNAS, SPATA2, GSS, YTHDF3, MTMR3, HNRNPA0, WWC2, EEF1AKMT4, LTBP4, CETN3, RAB3GAP2, SFR1, TCF7L2, GLDC, HIVEP1, LMNB1, TRAPPC2, JARID2, GOLPH3L, RPS6KB2, USP9X, POM121L2, SORCS1, ZNF302, ANKRD11, ATG101, CPNE8, ZNF322, CCDC71L, SPPL2A, SPSB2, VTI1A, RBP5, STAT1, THOC2, CALU, DYNC1I2, POLR2M, PTP4A2, SCARB2, EMC7, ZKSCAN8, PSRC1, SLC68A1, SPRYD4, PDSS1, DHX57, LRMDA, ACAT2, OTUD7B, MAPK1, ACTR3B, RPS24, ORMDL1, HDAC2, HECTD2, PRRC1, ARHGAP17, EXOSC2, PLK2, ENKUR, ABT1, CPOX, TMEM260, RABGGTA, SESN3, SNTG1, FLRT3, DYNLL1, TRIM4, DCTD, UBE2V2, EGLN3, RPL26, KPNA5, NME1-NME2, PSPH, ATF7IP, ADAM23, TCERG1, BTBD3, TCHP, LAPTM4A, CFAP20, NRDC, TXNDC11, METTL16, DISP3, GLYCTK, SNX16, RSL24D1, AJUBA, ADGRL3, UBE2D2, PRTG, KIAA1586, CRACR2A, CAV2, CEP57, GOLM2, ADAMTSL1, GIGYF1, TTK, TMEM177, ESYT2, NHLRC2, NBAS, GOLPH3, H1-3, ZNF608, PRDM7, DYNC2I2, TSLIG2, RPS12, BRF2, SELENOK, DYRK4, ZBTB20, CRISPLD1, SP1, DBT, GPR85, SRD5A3, PRDX1, PNRC1, EEF2K, HEBP2, EBAG9, BCKDHB, CIP2A, SPRR2F, CDC5L, GALNT13, VAV3, LINS1, ZBTB26, RAB11FIP2, SMNDC1, PSME4, NOL6, SGMS2, ABI3BP, IFT56, PLCH1, MRPL9, NAE1, TSLIG3B, PDCD4, PIGV, PPP1R14C, PCDH9, SLC4A3, ZNF107, HOXA3, PRKD1, LAG3, BAHCC1, MRPS27, LCLAT1, HNRNPL, SMIM20, LRRC61, POT1, WDR74, ANK1, TMEM60, NEDD9, RBPJ, MB21D2, BRAF, TXNDC16, FCRLB, DEPDC1B, XRCC4, NOCT, CDC20, UBE2S, PSMD8, RIBC1, RAN, ARID1B, C4orf46, IARS1, NSMCE1, ERLIN1, PRIM2, CDKN1B, RNF146, COMMD10, ABCG8, TSPAN12, CCDC112, ZFHX4, BRD8, NDUFS4, ZNF277, GSN, CCDC77, CLTCL1, UBA6, ZNF700, AK4, FAM174A, AKR1B1, SAT2, GGH, RNF167, TDRD3, SFRP2, NUDT5, KDM5C, SPTLC2, FHIP1A, PSMA5, SCRN3, RPL35, KAZALD1, E2F3, PRSS16, ADGRL2, NFU1, TMEM170A, CD247, PRODH, CXCL2, NIPAL2, CNOT1, PHACTR2, MCAM, SLC37A3, AKAP19, NFE2L1, RPS6, CNTLN, FRMPD4, TAF7, SKIC3, AMER1, CFAP144, CFAP69, C2orf69, GFI1, NFKBIZ, LRRC27, WNT16, GDAP1, FOXJ3, MCL1, TUBA1C, CALM2, YTHDC2, CCNG1, YTHDF2, ARL8B, RALBP1, ZNF583, NFATC2IP, CERT1, SCAMP1, SLC25A12, CREB3L2, SPINDOC, ELMOD2, ZNF644, SETD6, KDM4A, LRP1B, ANAPC5, RABGGTB, IPMK, TPBG, WDR11, ABLIM2, NANS, BORCS5, DNAJA2, MAT2B, ANKRA2, MAD2L1, PRCC, HOXD13, FZR1, RPL41, RND2, SP9, TMEM14C, TMEM179B, YWHAE, AGO2, SLC2A3, CEP250, SMC4, ZNF518A, PGBD1, C6orf120, CAAP1, ZSCAN25, METAP2, KLHL32, ORC6, FKBPL, COX7A2, FILIP1L, UPRT, TKTL1, FOSB, TMPO, XXYLT1, EHD1, UBLCP1, PIH1D1, DNAAF3, C5orf22, CDC14B, MANSC1, NR4A1, TFAP2A, ZNF692, VPS4B, PPDPF, SLC25A35, F11R, EDA2R, TMEM161B, MYLIP, RPL22, MSH6, AFDN, CRYBG3, GFM2, PARPBP, NUDT15, F3, LONP2, DDR2, VDAC1, TNKS2, STRADA, TBX18, SPNS1, PSAT1, CBLB, UTP20, KTN1, TMEM161A, AGGF1, OGFOD3, PHF8, SEC61B, EEF1G, GPAT4, TBPL1, CNPY1, HYCC1, C8orf44-SGK3, ZBTB38, SEPTIN5, SNX25, ACOX3, TTC9C, RFC4, ZKSCAN5, ECHS1, CCDC102B, ESCO1, DLEU7, RPL7L1, QPRT, GALNTL5, ETNK1, RCC1, ARHGEF26, DLX4, DYNC1H1, ZSCAN9, SMIM15, NREP, ALX1, FAM90A26, DCP1B, PRPF19, ARHGEF37, AKR1A1, CDKL1, LSM1, RPRD2, TUT4, ZNF862, IBTK, PHTF2, BBX, FNBP4, TENT4A, FAM133B, DLX6, ALDH18A1, GPBP1L1, PTMA, EIF3F, ZNF184, ZNF19, PDCD10, XRN2, STK11IP, SNRPB2, ICE1, SERINC1, TBX1, ESRP2, ERAP1, MTDH, TUBE1, H2BC5, CCNH, JMJD1C, ZNF251, CKLF, ACOT13, NDOR1, UTP3, ZNF778, KPNA4, CRY1, ZNF492, NADK2, STK35, WDR89, METTL27, SRPRB, ADORA3, EXOSC9, ZNF654, BLOC1S5, SMC3, NLRX1, NPC2, THUMPD1, H2BC11, ZNF707, DHRS7, MRPS28, IFIT5, RBFOX2, RBBP6, SNRPB, GNL2, DNAH2, SYT1, RTRAF, OTP, BBS10, NAPEPLD, FBXO10, GPX8, FBXW4, SYS1, CCDC38, LCOR, DNMBP, ERCC3, CAB39L, TIAL1, DAPK1, SPCS2, AASS, WDR31, BTG1, LRIF1, CYRIB, FAM91A1, WDR36, CLCN3, SOX4, ASL, ARL6IP5, SLK, ANKRD17, PTBP2, MRPL22, TRAPPC5, CHRAC1, RGS5, GPR20, BCLAF1, CDC42SE2, BCAS3, EXPH5, ANP32B, TLE4, CHERP, IGF2R, TASP1, ZNF682, CNTNAP2, HDX, ZSCAN26, ZC3HAV1, FIP1L1, PPP2R5C, IRX3, NDUFS6, PRKD3, EPHA4, SSH2, PCMTD1, RABGEF1, EYA1, FSBP, PARL, UBAC1, ASNS, LRRC24, ERLIN2, NCAPD2, AFG1L, IFFO1, H2AC15, BOLA3, RHOJ, CCDC59, RWDD2B, SF3B3, GDE1, CEP55, ZNF713, BIN3, AMACR, TNRC6B, ZNF317, WDR76, BANP, TTC23, IRF9, TAP2, PHF21B, DAZAP2, FAM3A, AUH, ZNF594, ATP6V1C1, ZMYND8, DMTF1, MLKL, WWOX, NT5C2, KRAS, NSUN6, HELQ, WBP1L, MFSD8, PARD3B, STON2, RIOK3, PIGH, HMGXB3, IRF1, ERCC4, TCAF1, RANBP2, ZNF462, EVC, STRIP2, GET3, CABIN1, LRCH1, PPAT, ARID5B, NEUROG1, SIM1, PPFIBP1, HOXB9, KLHL3, OSR2, SMIM30, RIMKLB, UTS2B, RSL1D1, PTX3, MBOAT1, CD36, NEMP1, ATXN1, PDIK1L, MELK, XRN1, RSU1, MEA1, CSRP2, GK, PCBD2, CTNND1, ASZ1, TMCO6, PSMB4, ROBO1, FOXO4, DCAF12, CCDC178, AHCYL2, CDKAL1, LHX2, GPRASP2, SLC25A44, GEMIN5, ERLEC1, CBX2, IKBIP, RGS20, CCDC170, PRKAG2, TRNT1, UBE2D3, SEC62, NAPB, H4C8, TUSC2, SCML4, ELP1, PARP8, AEN, NOL11, ALG10, UBE2N, ZNF850, INTU, PRMT6, SCAND1, TTLL9, TCEANC2, GSE1, DNAJB9, RPL24, TES, MRS2, SDHB, SAT1, SLC3A2, IPO5, FDXR, DMXL1, SEC22A, TMEM267, DCBLD2, ARL6IP6, KRABD4, CHMP1B, NUP205, TRPC1, UBAP2, PGAP1, NXT1, ULK1, GADD45A, TMEM242, SAP18, NDUFV2, SLC35A5, TMEM216, SOD2, MED18, ICE2, MYCBP2, TFB1M, COL16A1, DGCR8, COG1, FNDC3A, TMEM39A, IMPACT, MTIF3, NIPSNAP3B, ZNF432, ULBP2, SLC29A2, DUSP22, KDM3B, SLC18B1, SH3KBP1, CBLL2, RPP25L, PPP1R12A, WDR18, HILPDA, CLEC18B, CD28, DKK1, TMEM268, LRRC9, MTLN, VTA1, NDRG2, PJA2, IFNGR1, SCFD1, DPM2, LMAN2L, VANGL2, SETD5, MCC, ERP29, PRKG1, RASSF1, NKAP, SNX9, ARL6, PKN2, FPGT, CEP128, IMMT, SHPRH, MARS1, PMS1, TK1, TNIP1, NCK1, NBR1, LRIG3, RECK, CEP20, GTF2H5, FNIP2, STARD13, GINS1, LHFPL7, PKP4, HOXB7, RBM42, BID, SLC43A2, KANSL2, ZNF771, PTP4A1, LACTB2, TRIM23, ORAI1, SKP1, SHMT2, SCD, CEBPB, NRDE2, MRPL1, FBXL3, MYL12A, HMGXB4, GAL3ST2, MAB21L3, ARHGEF16, DDX19B, C5orf34, CASP8AP2, ZNF320, ARB2A, HSDL2, STRAP, ECE1, XNDC1N, UBAP2L, CENPO, SPAG16, KLHL15, EMB, AKAP11, CASD1, ZBTB4, FRA10AC1, NPM1, ZNF736, ACADM, ZFAT, AKAP7, RCBTB1, SBDS, FRAS1, ACAD9, OAZ1, HIPK2, PSMC4, NDUFB8, ZNF766, REPIN1, PIM1, SDHAF4, RNF217, C2orf81, PHAF1, VARS2, SNAP29, TCF24, PREPL, TMA7, TYW2, C9orf72, DROSHA, OR2B2, CD248, FANCD2, RNF38, BMPR1A, LGMN, ATF6, ARMC1, ZBTB10, H2BC13, CDCA4, HMX3, BAIAP2L1, PHC1, HSPA4, IPO11, LRRC58, PEX7, RPL37, GPKOW, CEBPZOS, MRPS31, TKT, ANKHD1-EIF4EBP3, ABCA1, DERL1, PSD, MAPK3, NIT2, HEATR5A, SLC33A1, L3MBTL3, CACUL1, HAPSTR1, PSEN1, PRPF38B, SPEF2, PBDC1, GSK3B, RPN1, ANKFY1, RUVBL1, LRRTM4, PRKCH, DBF4, SF3B5, INO80, RAD51B, SEPSECS, MED7, RNF148, STXBP1, ATG10, WAS, ZNF300, SYNJ2, EIF5A, SERPINB8, LMBRD1, MIF, RAP1B, CFAP20DC, RBL1, E2F4, STAMBP, RFK, TECRL, FHIT, VCAN, PEX2, CD164, LAP3, CHAC1, DIPK2A, NOLC1, MNX1, SAXO6, MTX2, OCIAD1, SLC35B4, CTCF, YARS2, XPA, RFC1, COX6C, VAMP1, KDM8, CORO1B, COQ3, DNAJB4, PDGFC, MED21, CDH23, FGF1, JAK1, ARHGAP19, THAP11, MKKS, ELOB, ASPH, EIF2S3, ITPRIP, MATCAP2, PRDM9, ZNF8, TARS1, SPA17, MARCHF5, DRD5, LPP, PRKDC, RHOBTB1, PAXIP1, TADA3, ATE1, TTC14, SMPDL3B, CIAO2A, CAB39, SLC35A2, CSNK2A1, ANGEL1, ZDHHC24, PTGER2, MON1B, RPS23, CSNK1A1L, GRM3, RRM2, CALD1, NDUFB5, FIMP1, ATRX, RIOX2, TPMT, OGFOD2, ERMARD, KCNH5, TRIM8, GNAI2, DNAJC18, RORA, PACRG, MIER1, ABCB8, TPRKB, PDE7A, MDN1, AUTS2, EDRF1, CNTROB, DDX43, IFT74, GCC1, SENP6, YTHDC1, ERCC1, ADAMTS5, DDX39B, HOXB6, POU3F3, GATB, ASB1, ELP2, ERN1, ERC1, SPOPL, PGBD2, CDC7, TRIM24, TMEM209, MARCKS, GOLIM4, HIF1AN, CEP70, FGGY, HDLBP, AGA, SPICE1, GRB2, RPL5, ZNF420, PIGK, TXNIP, GCFC2, APC, IVD, APPBP2, GPHN, CTF1, WNK1, PSTK, DMRTA1, TGIF1, ARHGAP18, MTMR10, RGS14, GCNT2, BTN3A2, GFM1, TMEM18, HIVEP2, FBRS, AP3M2, NCOA7, COA3, CDK5RAP2, ZNF268, STIL, UFM1, DCBLD1, SEMA4G, LETM2, ADCY9, PIAS3, EBF3, IPO4, TMEM200B, DYSF, PEX13, CEP97, RUSF1, H1-4, EIF2A, YAF2, ACYP1, SPOUT1, HSD17B4, GRIK2, FANCG, MYL6, DLC1, USP1, SNAPC3, CCNB2, MCM6, CHD9, NR2F1, SEC23IP, C12orf43, KDM6B, TMEM144, BCOR, UBE3C, CPSF6, PPP1R9A, SEC22B, IMPA2, WHAMM, UQCRC2, H2BC17, PRKAB2, RBM22, KNSTRN, MXI1, CREBBP, BPNT2, AGFG2, ARL3, ST6GALNAC3, STAG1, SASH1, IARS2, CNTRL, CDC37, PHLDB2, RPL7, PRKCI, HOXC6, PERM1, PTPN4, FOXP2, UFD1, NUDT4, PIGU, CD109, FBXO5, LTBP2, UAP1, ARMCX5, TMEM243, FCGR3A, PERP, OGA, NR6A1, EPC2, NIPSNAP1, BEND6, KHDC4, KDM6A, CHST5, HS3ST3B1, NHSL1, RPS6KA3, DNAAF9, GTF3C6, PCLO, MTHFSD, RPS26, HMGN5, COX18, FSD1L, ATP6V1E2, POU2F1, PRR14, COPS7B, ZNF287, CAPZA2, STAM2, CHKA, ZNF613, KIF13A, SNRNP35, ARAP1, TTC32, CLIP4, DDX3X, HOXC5, LAMTOR4, DPY19L4, STING1, MBTPS2, CHD1L, CXCL12, ACTR6, JMY, SMIM13, LYRM1, METTL2B, RMDN1, GMDS, DLX5, RGPD1, ORC5, NAA35, SNRNP48, HSPA5, RAD9A, NELFE, CCDC32, SFXN3, CD2AP, UCKL1, CCDC80, CLPX, ARID1A, CHMP2B, RNF32, ZNF655, CBLL1, VCF2, CMSS1, CMTR1, KLHDC10, DAAM1, HPD, PDHA1, FOXK2, CXorf51B, DCUN1D4, HSPA9, RCOR3, SMOC1, HCCS, KREMEN1, ZFP41, DLGAP4, ZNF567, MBNL1, TPX2, LRIG2, MARK3, VGLL2, PSAP, AP3M1, TMEM64, GRIN1, ZNF614, AGBL3, TXNL4B, CCNG2, SLC17A5, SLF2, LMOD3, ZNF91, DEGS2, MAP3K5, TRMT6, LEPR, PIGO, IQGAP2, CORO1C, IL27RA, GOPC, CBFB, GNL3L, GINM1, SMAD2, GTPBP8, GCHFR, ZBED8, POLR2B, SREK1IP1, TUSC3, EIF2AK2, PHAX, STK17B, GNG11, C5orf46, TET1, SORT1, MCM3, TMEM50A, SLC15A4, EPS8, USP53, LNP1, FTSJ1, FOXJ1, GNS, MRTFB, CSNK2A2IP, PICK1, SLC38A1, PLA2G1B, NRN1, RASGRP3, DNAJC13, ZNF41, PGGT1B, CPAP, AGO3, BET1, WDR47, RPL9, CCDC66, N4BP1, SPATA18, MXD3, ZNF629, KRTCAP2, SHF, SRPK2, ASF1A, BLTP3A, TXLNG, FADS2, EPB41L2, ALG10B, RARS2, MAFB, NUP107, GLRA3, HINT3, UBE4B, FOXJ2, ZNF574, PDRG1, DCTN1, CYB5B, PRRC2A, KLF15, FBXO30, STOX2, PBX1, VAX2, ARL1, MAP3K11, LCORL, FBXL14, OXR1, APOLD1, VPS35L, TCF25, ATXN2, SLC40A1, DSP, H1-1, CCNI, NDUFAF6, DTD2, HYAL3, FBXL5, THAP2, FAM156B, TAF5, PNP, HS2ST1, PFN2, MTERF1, TUT1, NUP93, FOXN2, PHF20L1, TMEM45A, FAM53C, SLC9B1, TAMM41, SFMBT1, SPART, EFHD2, POGK, CDCA7, CCND2, ATP2A1, ZFYVE19, ZSCAN23, NPHP4, OTULINL, KCTD19, SLC2A12, SEMA3A, PRMT2, SLC25A46, TRMT11, SPC25, RUNX2, CMIP, COX6A1, FERMT3, CENPQ, ZNF227, VGLL4, HECA, GALNT17, PCGF5, FKBP10, DSCC1, ARMH3, HELLS, IFRD2, BNIP3L, GABARAPL2, MYMK, IQSEC3, RANBP9, C22orf39, CIMIP5, NUF2, VPS29, BORCS7, HOXD8, RBMS1, SESN1, TNFAIP8, DUSP19, RPS15A, TSSC4, HOXD3, SOS1, TUBA1A, ZDHHC5, EPHA3, NDUFAF2, RBBP7, CCDC22

Column: pnas.2605702123.sd02.xlsx-Sheet1-Unnamed_13
Genes (1468): DERL1, NDRG2, HSPA9, SAP18, ANKFY1, CEP20, MAP3K5, ATF7IP, SFR1, YTHDF3, FAM174A, XRN2, LETM2, COPS7B, LCOR, SEC22A, SESN3, CMSS1, ABCG8, RPS6, ECE1, ARHGEF16, ACSS1, COX6A1, TMEM45A, SLC2A3, LNP1, CUL1, H2BC5, XPA, UBE4B, TTK, UBE3C, DNAI3, POLR2M, H1-4, CBLB, MAD2L1, NME1-NME2, F3, CAV2, COA3, SOD2, ABLIM2, FOXJ3, AMER1, PIGH, ATG10, VAV3, SMIM15, DTD2, TXNDC11, GTF3C6, RPN1, ERLIN2, RFK, CPAP, PIGK, RBFOX2, ZFAT, NIPSNAP3B, TBC1D7, GNS, RGS14, WASL, MAT2B, AFG1L, FZR1, ZSCAN25, TMEM170A, BRD8, BCOR, HECTD2, E2F4, POM121L2, SMPDL3B, ZBTB38, PRXL2A, LPP, FHIP1A, MTIF3, POGK, RUNX1T1, ZNF583, SORT1, ZNF771, SLC25A44, THUMPD1, PGBD2, TMEM216, KAZALD1, SEMA3A, GCHFR, CCNL1, TBC1D32, ATP6V1E2, PRKAG2, HOXC5, CD28, KDM3B, CLCN3, SLC35A2, RPL9, MYLIP, TRMT1, ZBTB20, TGIF1, KPNA5, SFRP2, VTA1, NLRX1, RECK, TYW2, FRA10AC1, ELMOD2, ANAPC5, HMGXB4, RNF38, ASPH, FOXO4, XNDC1N, TMEM18, TTC9C, PCDH9, USP9X, JARID2, CCNG1, SMNDC1, MRPL9, ZMYND8, ZNF300, PRRC2A, PRRC1, FAM161A, DYNLL1, USP1, MXD3, KCTD19, CCND2, NUDT15, KLF15, PLA2G1B, ACTR6, CHERP, PRMT2, GNL2, RANBP2, TTI2, CHD9, ZNF766, FAM53C, DCUN1D4, RMDN1, PSEN1, KANSL2, SRPRB, NUDT4, ALG10, TNRC6B, NAE1, FOXK2, STPG1, KIAA1586, ZNF41, TSPAN14, ADD1, TMEM209, PSPH, HIF1AN, MRPL1, FBXL3, DYNC2I2, L3MBTL3, SLC30A7, VPS4B, NRN1, H2BC11, LRRTM4, GDAP1, NRDC, PIM1, FOSB, HOXB6, C4orf46, LRIG3, CEP128, LRRC24, METTL2B, NUP107, ZNF850, GNG11, LTBP4, HMX3, UBE2N, DYRK4, CNOT1, ATXN2, CEBPZOS, TPBG, ARHGAP17, APPBP2, DNAJB9, AKAP19, ZNF574, PRTG, SAT1, TAMM41, UTS2B, LMNB1, TRIM2, BCKDHB, TXNIP, RPL37, CDC42SE2, PRSS16, ACOX3, HIPK2, AKR1A1, GSN, ELOB, PDSS1, DDR2, DCP1B, SENP7, CPSF6, MELK, UAP1, ZNF462, LRCH1, NUP43, SLC43A2, RNF139, SNRPB, CDKAL1, TTC32, SLC3A2, PPAT, EIF2A, CTH, CNTRL, CDC7, RSL24D1, ZNF317, CTNND1, IPO4, UCKL1, STAT1, RPL10A, CCDC170, DNMBP, CD2AP, HNRNPL, CREB3L2, ARL1, ZNF614, H2BC17, C5orf22, MANSC1, TUT4, PHF21B, ICE2, DCTN1, DNAJA2, USF3, ZNF654, ULK1, SPATA18, EPB41L2, ENKUR, RANBP9, XXYLT1, NDUFS6, BRAF, DLX4, PARP8, PGAP1, LRIF1, HELQ, TRNT1, IFRD2, LRMDA, KRAS, TECRL, BIN3, ZNF707, MARK3, PRIM2, KRABD4, RRM2, FBXO5, CERT1, ST6GALNAC3, GMDS, GFI1, FGF1, EFHD2, METTL16, SAT2, DGCR8, GALNT13, STARD13, TRMT11, UTP3, CENPO, ZNF227, ATF6, H1-3, RARS2, ERCC1, OSBPL9, TADA3, GNAI2, SYS1, IL27RA, CHMP2B, LAMTOR4, ZNF713, TRAPPC5, MRTFB, HILPDA, CMTR1, SEM1, ZNF800, WDR76, RASGRP3, TNFAIP8, BEND6, MBNL1, ARID1A, GOLGA1, EPHA3, CCNG2, DMTF1, PRMT6, TGFBR3, DYNC1I2, EGLN3, STON2, SLX4IP, TNIP1, PPFIBP1, SCD, NR2F1, IARS2, HMGN5, STRAP, TET1, ZNF91, H2AC15, HOXA3, CETN3, ZNF8, SEC61B, ZBED8, NDUFB6, PRDM7, RTRAF, SMIM20, NXT1, LRRC27, ARMC1, TFAP2A, FBXW4, RSL1D1, FBXO30, CEP250, IFT74, ASL, RPS24, SLC38A1, BBS10, ZC3HAV1, ABCB8, TMPO, SLC37A3, ERAP1, PIH1D1, CCDC66, PPP1R14C, GPAT4, OGFOD2, NREP, DNAJC13, SPEF2, CNTLN, CALM2, TPRKB, DHX57, DNAJB4, TAF7, FOXO3, SETD5, CLTCL1, PDE7A, CEP55, GRIN1, ZNF629, TMEM179B, CNPY1, CDC37, H4C8, IRX3, PDIK1L, RPL7, PRODH, PHAF1, GADD45A, DUSP22, UBAP2L, MBOAT1, PPP1R12A, METAP2, EYA1, RNF167, STK17B, LHX8, MCL1, ARL3, CTF1, HOXB7, IMPA2, SPATA2, TMEM50A, EBAG9, ACAD9, ORAI1, SAMD12, NFATC2IP, PRKD1, INTU, ERN1, BCLAF1, DAAM1, ZNF277, SNX9, GINM1, KLHL15, INSL5, LINS1, CNTROB, SEMA4G, FNBP4, HDAC2, KDM8, AGO3, AJUBA, TFB1M, PDHA1, NDUFAF6, SERPINB8, SASH1, VAX2, NOLC1, STRADA, NDUFAF2, SERINC1, TTLL9, CCDC178, CDC14B, DBF4, TMEM161A, MTHFD2, ABCA1, SNAP29, MED7, SMAD2, BORCS7, MRPS27, ZNF700, ADGRL2, AGBL3, E2F3, SH3KBP1, PCLO, SLC9B1, JAK1, CGGBP1, MAB21L3, ALG1, ZDHHC5, RCBTB2, FSD1L, SLC33A1, SPOPL, PRKD3, ULBP2, QPRT, MTHFSD, CSNK2A1, MAP3K11, NHLRC2, SPRR2F, NFU1, NIT2, MED18, ZNF703, GFM1, C5orf34, ESRP2, OTUD7B, COX18, TRAPPC2, FHIT, CWC27, UFM1, SPIDR, MCAM, CALU, PPDPF, ZNF778, ANP32B, ABT1, RNF32, RNF146, TSLIG3B, NSUN6, LAP3, KPNA4, NRDE2, FANCG, MTO1, LRP1B, SLC4A3, SCRN3, FGFR2, PKN2, JMY, NT5C2, NBAS, CHAC1, PIGV, SFXN3, FKBPL, ATXN1, FCRLB, PKP4, CMIP, MTMR10, SCARB2, CYRIB, IBTK, KDM4A, RBL1, TMEM64, DDX19B, VPS29, RPS23, RABGEF1, VAMP1, MXI1, SFMBT1, FRMPD4, TCHP, PARPBP, CAB39L, SSH2, RIC8B, TTC14, RHOJ, C22orf39, KCNH5, FAM91A1, ZNF420, AGFG2, CORO1C, SYT1, SLC18B1, MTDH, TXLNG, CHD1L, SEPTIN5, COQ3, GALNTL5, PSAP, POU3F3, EDA2R, NDUFV2, FNDC3A, GNAS, ZNF736, YTHDC2, ECHS1, FNIP2, KREMEN1, LAPTM4A, FERMT3, ARID5B, NDUFB8, GNL3L, ALG10B, TASP1, PEX1, TUBE1, NANS, F11R, CCNI, ZNF492, TAF5, VGLL2, WWOX, HSPA5, NIPSNAP1, PLK2, KLHL3, THAP2, SLC40A1, UXS1, RUSF1, HSD17B4, KIF13A, EPHA4, KLHL32, SNRPB2, WDR31, RABGGTB, PHACTR2, PDCD4, NIPAL2, UBA6, AHCYL2, ZNF432, UBE2S, CYB5B, RBP5, ZNF644, UBE2D3, GFM2, HMGXB3, GSPT1, SDHAF4, SPOUT1, NDUFS4, KRTCAP2, RPRD2, ACYP1, ZFYVE19, NKAP, SLC35A5, PDGFC, UBE2V2, IPO11, LCLAT1, GTF2H5, SDHB, ZNF655, EXOSC9, DROSHA, RPL7L1, CHMP1B, PHF8, CD247, NUF2, RGS20, LHFPL7, FAM90A26, MON1B, ANKRD13C, SMIM30, PEX7, GPR85, LSM1, PACRG, EFHC1, UCHL3, UTP20, RUNX2, PTGER2, CBFB, SEC23IP, SLK, CIP2A, CSNK1A1L, TXNDC16, C8orf34, IFNGR1, CIAO2A, PSMA5, CXorf51B, YWHAE, CNTNAP2, ATP6V1C1, SMOC1, DNAAF3, TPX2, SPC25, ZBTB10, SOS1, SHMT2, CDC5L, PEX13, ARL6IP5, OAZ1, WNK3, ORC5, AP3M1, MAFB, KTN1, IFT56, MFSD1, NR6A1, NFIA, IVD, SP1, TUSC2, GALNT17, OGA, PDRG1, LONP2, GEMIN5, SLC25A46, EMC7, ANGEL1, PICK1, GPR19, PSAT1, CDKN1B, GSTA4, DUSP19, HAPSTR1, DCBLD1, LTBP2, B3GLCT, ZFP41, HYAL3, SLC25A35, FADS2, CCDC32, OSR2, C2orf81, RPS26, GLDC, BTG1, ZSCAN26, DIPK2A, CRY1, CFAP69, PEX2, DNAAF9, ARHGAP19, PTPN4, KLHDC10, CYP4V2, TMEM243, ITPRIP, PSMC4, LMAN2L, KHDC4, ZNF682, SLC2A12, USP53, STK35, TBPL1, BORCS5, DKK1, RBBP6, EXOSC2, SEC22B, EIF2S3, RIBC1, C12orf43, DAZAP2, GPBP1L1, TMCO6, ICE1, GCNT2, PPP1R9A, PMS1, FGGY, ATE1, MAK, RPS6KA3, HSDL2, GRM3, UBAP2, PTMA, FBXW2, FIP1L1, RSU1, NEUROG1, PARD3B, CSNK2A2IP, BOLA3, KNSTRN, FANCD2, SCAND1, CSRP2, ZNF613, CCDC59, NEMP1, DSCC1, FCGR3A, CIMIP5, DEGS2, FKBP10, AP3M2, KDM6B, MEA1, MB21D2, HS2ST1, SNRNP48, MYL6, CHKA, ATP2A1, FBXL5, JMJD1C, UBE2D2, SKP1, NOL11, TMEM200B, VPS35L, NDOR1, AGA, TCEANC2, NDUFB5, UFD1, SLC25A12, AK4, SRPK2, THADA, DNAJC18, CDCA4, CCDC80, UBLCP1, WNT16, LZTS2, RIOX2, PRKCH, OTULINL, PDCD10, MCC, WNK1, PIGO, CLIP4, SEC62, MTMR3, RPL24, NAA35, VCAN, SYNJ2, TRIM4, EVC, PSMD8, OXR1, RAD51B, GRB2, MRS2, RCC1, FBXO10, PHC1, METTL27, GPHN, ACTR3B, TCF24, MIF, DLGAP4, MARCKS, PCGF5, CHUK, EPS8, ABI3BP, PBX1, PRKG1, LHX2, CDH23, SETD6, GLYCTK, LAG3, PRPF38B, NRF1, CCDC102B, GPR20, MCM3, TKTL1, TXNL4B, RAN, DLX5, NR5A1, FRAS1, ETNK1, PRPF19, CCNH, RFC4, SPPL2A, CAAP1, KDM6A, HIVEP2, EEF1G, ORC6, HOXB9, IPMK, FDXR, C6orf120, DEPDC1B, PARL, PRDX1, EBF3, LCN12, NR4A1, STAG1, ESCO1, ERC1, MAPK3, SRD5A3, RND2, NSMCE1, LMBRD1, AIP, BTBD3, HEATR5A, TMA7, RPL5, RPS10, OR2B2, ACAT2, DAPK1, BBX, TTC23, DLX1, TSPAN12, PIAS3, C8orf44-SGK3, PHF20L1, CACUL1, SPAG16, SNRNP35, CCDC77, ZSCAN9, NPHP4, DPY19L4, APC, RAB2A, IQGAP2, CRACR2A, STAMBP, UQCRC2, EIF2AK2, ROBO1, TMEM267, RPS6KB2, FBRS, SLIT2, FOXP2, CLPX, LMOD3, HPD, DLX6, LYRM1, NADK2, CHRAC1, AOX1, CRYBG3, CHST5, HS3ST3B1, PSD, DENND4C, SLC15A4, TPTEP2-CSNK1E, TENT4A, MDN1, ZKSCAN8, IMPACT, RPL26, ARAP1, NFKBIZ, SORCS1, ANKRD17, NUP205, PJA2, FARS2, CFAP20, TRIM23, SCFD1, CALD1, CORO1B, CFAP20DC, CD164, GOLIM4, PCBD2, GIGYF1, CENPQ, PNP, AASS, MTERF1, LACTB2, RBM22, ARHGEF37, ERLEC1, ARL6IP6, PRKAB2, PSRC1, KDM5C, ARMH3, RASSF1, ESYT2, SPCS2, ARHGAP18, TIAL1, GOLPH3, AFDN, H2BC13, RGPD1, COX6C, RIMKLB, BID, HOXC6, VCF2, PHTF2, NELFE, PLAA, ARID1B, SREK1IP1, PAXIP1, WDR89, NPC2, WDR11, SOX4, SEPSECS, ASF1A, PERP, CREBBP, ZNF138, GOPC, CTCF, FLRT3, SLF2, TCAF1, VDAC1, TUBA1A, VANGL2, SELENOK, CABIN1, TAB2, ARL8B, XRCC4, ZNF19, RALBP1, EXPH5, TFAP4, DNAH2, RPL22, EMB, CAPZA2, ANKRD11, TMEM260, HECA, TUSC3, ZNF608, MTX2, CXCL12, RBMS1, CBLL2, TCERG1, ASB1, NONO, IQSEC3, TBL1X, EDRF1, TMEM144, ARL6, RIOK3, TMEM242, ZFHX4, TBC1D23, COX7A2, SNTG1, CD248, HOXD3, ZKSCAN5, LEPR, RFT1, DCBLD2, PSTK, ATG101, PCMTD1, ZNF518A, GDE1, CEBPB, COMMD10, DYSF, DMXL1, WDR47, OTP, RUVBL1, TLE4, NSMCE2, MAPK1, ERMARD, AKAP7, SKIC3, BRF2, FTSJ1, GINS1, RPL35, ZNF320, RCOR3, ZSCAN23, NCK1, WRAP53, H1-1, DHRS7, NUP93, ZDHHC24, MATCAP2, SPA17, TRPC1, STXBP1, DDX43, BNIP3L, FOXN2, NEU3, HOXD8, DLC1, POU2F1, C9orf72, PERM1, SHF, NFE2L1, FOXC1, IRF1, BAIAP2L1, MED1, ARMCX5, STIL, XRN1, RAD9A, WWC2, PNRC1, C2orf69, BMPR1A, IMMT, PSME4, MLKL, MARCHF5, EPC2, TARS1, CDK5RAP2, ANKRA2, NEDD9, DCTD, PGGT1B, AKAP11, HNRNPA0, PHLDB2, GSE1, YAF2, NUDT5, SORBS1, MFSD8, ZNF862, TRIM8, HDLBP, TRMT6, CEP57, PRKDC, YARS2, POLR2B, EHD1, RBBP7, THOC2, CKLF, HEBP2, ATRX, IGF2R, WHAMM, EIF3F, MBTPS2, UBAC1, CCNC, GPRASP2, TTC38, BPNT2, VGLL4, LRRC9, LRRC51, TPMT, PTP4A1, TBX18, SPTLC2, ARB2A, ADGRL3, LGMN, PTP4A2, RPS12, IFFO1, STRIP2, CNKSR3, TES, ZNF692, WBP1L, MIER1, CASP8AP2, TMEM177, RSPH3, RPP25L, SMC3, GATB, WDR36, REPIN1, TMEM67, GET3, SENP6, INTS6, PTX3, MYCBP2, ELP2, ADAM23, TDRD3, CEP97, FSBP, DMRTA1, ZNF251, SNX25, SHPRH, SETMAR, ADAMTSL1, NCOA7, CDH12, CBX2, RGS5, SMC4, GTPBP8, RAB11FIP2, FAM133B, UNC50, COL16A1, NPM1, NCAPD2, GK, CCDC38, RBM42, HYCC1, GPKOW, SNAPC3, CFAP144, STK11IP, ZBTB4, RNF148, VARS2, MRPL22, GOLPH3L, EEF1AKMT4, HDX, PREPL, YTHDC1, TSSC4, PRDM9, TNKS2, WAS, CDC20, LRRC61, RPS15A, FILIP1L, ERCC3, ACOT13, BET1, MNX1, SCML4, TMEM14C, ERCC4, SLC35B4, PGBD1, PHAX, SGMS2, BLOC1S5, TCF25, RHOBTB1, BAHCC1, ZNF184, AUH, CD36, ERLIN1, ADORA3, PRKCI, POT1, CCNB2, APOLD1, ANK1, TSLIG2, MYMK, RABGGTA, PTBP2, DPM2, IARS1, STOX2, TK1, MANEA, WDR18, MYL12A, AGGF1, CITED2, SAXO6, PIGU, GPX8, GCC1, MYO3B, ZNF567, RAB3GAP2, TUBA1C, NAPEPLD, PRR14, UPRT, FPGT, DISP3, CASD1, GAL3ST2, OGFOD3, RNF217, ZNF322, CBLL1, SP9, TMEM245, ZBTB26, MTLN, IFIT5, THAP11, FAM3A, CEP70, ASZ1, ACADM, RFC1, NOCT, FBXL14, NBR1, TMEM268, TMEM60, CYP39A1, TKT, FSCN1, FOXJ2, BLTP3A, SPINDOC, SF3B5, ZNF107, PFN2, ZNF287, NAPB, ALX1, DBT, SLC68A1, GSS, MSH6, TIAM2, TAP2, CCDC71L, TMEM39A, HOXD13, FIMP1, AUTS2, RWDD2B, ADAMTS5, GRIK2, CAB39, CCDC22, COG1, RFXAP, DSP, WDR74, CRISPLD1, ORMDL1, SCAMP1, GCFC2, UST, CDKL1, EEF2K, SPICE1, SESN1, IKBIP, OCIAD1, ADCY9, BANP, SMIM13, LCORL, SPNS1, ZNF302, LRRC58, AKR1B1, IPO5, AMACR, BTN3A2, MRPS31, EFCAB10, BFSP1, MCM6, ALDH18A1, SIM1, RBPJ, TBX1, MKKS, SF3B3, GSK3B, NHSL1, STAM2, CXCL2, DDX3X, HINT3, CCDC112, NOL6, TRIM24, ANKHD1-EIF4EBP3, STING1, ZNF268, SLC17A5, PLCH1, RNLS, BTN2A1, AGO2, N4BP1, DRD5, PPP2R5C, BCAS3, DYNC1H1, TEP1, FAM156B, NUDT2, HELLS, PBDC1, GLRA3, LRIG2, IRF9, INO80, ASNS, HYAL2, ARHGEF26, VTI1A, CHD7, RAP1B, GABARAPL2, TAF4B, GATAD2B, DLX2, CPOX, MAP3K2, SPART, SPRYD4, ERP29, MED21, HIVEP1, TUT1, CDCA7, GGH, DDX39B, SNX16, HCCS, SBDS, TMEM161B, CPNE8, TCF7L2, EIF5A, ELP1, AEN, PSMB4, DCAF12, RORA, SLC29A2, CLEC18B, CD109, GOLM2, RPL41, METTL2A, RCBTB1, ZNF594, HSPA4, MARS1, MRPS28, YTHDF2, C5orf46, FOXJ1, PRCC
